Paper: PMC11023570
Source: Rummagene, which extracts columns of genes from supplementary tables. Genes are given as human symbols even where the study used another organism, and not in the table's order.

Column: pone.0297572.s002.docx-0-TaqMan_gene_expression_symbol
Genes (6): ACTB, FASN, IRS1, MLXIPL, SOD2, SREBF1
